Paper: PMC8791753
Source: Rummagene, which extracts columns of genes from supplementary tables. Genes are given as human symbols even where the study used another organism, and not in the table's order.

Column: JO2022-4599305.nxml--Molecular_mark
Caption: this diagnostic model had the highest diagnostic efficiency in previous studies [6, 7, 17–21] (**Table 4**)  Comparison of the previous diagnosis model and the diagnosis model of this studyDCT, KRT3, KRT76, and FAM3BPAX5EZH2CKS1BSMAD4METALDH1A1 and ALDH1A2SPP1
Genes (6): EZH2, SMAD4, CKS1B, SPP1, MET, PAX5
